Paper: PMC6099720
Source: Rummagene, which extracts columns of genes from supplementary tables. Genes are given as human symbols even where the study used another organism, and not in the table's order.

Column: molecules-23-01136.nxml--Mutated_TF
Caption: affected by mutations residing within TFs [2], causing a wide variety of symptoms (see **Table 1**)  Examples of diseases caused by mutations in a transcription factorRUNX1GRHL3MITFLMX1BTFAMNKX2-5TBX5MAFTCF4
Genes (9): TFAM LMX1B TCF4 MAF TBX5 GRHL3 RUNX1 MITF NKX2-5
